Paper: PMC9486797
Gene lists read by software from the paper's tables and supplementary files (Rummagene). Names were converted to human gene symbols, whatever the organism studied; row order is not kept.

Column: 41467_2022_33215_MOESM7_ESM.xlsx-Figure3D-Gene_ID
Genes (21): OLR1 CASP10 LTB4R NLRC4 OLFM4 ANKRD22 LIMS1 APMAP CD177 FCER1G ACAD8 LRRC57 EHD4 ALDH3B1 MAFG CLEC12A S100A8 UGP2 CNKSR3 PAPSS2 GAS7

Column: 41467_2022_33215_MOESM7_ESM.xlsx-Figure3E-Gene_ID
Genes (16): RPTOR FBXL14 RASA3 CYTIP SUPT3H SLX4 PLEK NDRG1 JARID2 FKBP5 ZC3H12D RCAN3 PTPRM ZBTB16 SLC2A1 EIF4G1
